Gene lists read by software from the paper's tables and supplementary files (Rummagene). Names were converted to human gene symbols, whatever the organism studied; row order is not kept.

Genes (11): UBQLN2, DCTN1, VAPB, OPTN, FIG4, TBK1, TUBA4A, VCP, ALS2, CHMP2B, KIF5A
Column: 12031_2022_Article_2029.nxml--Gene
Caption: on the pathogenetic mechanisms lying behind the mutations of these genes in ALS (Table **1**)  Summary of autophagic genes role in ALS pathogenesis. LOF = loss of function, GOF = gain of functionALS2C9ORF72CHMP2BDCTN1FIG4KIF5AOPTNSQSTM1/p62TBK1TUBA4AUBQLN2VAPBVCP

Paper: PMC9293831
